Paper: PMC7883484
Source: Rummagene, which extracts columns of genes from supplementary tables. Genes are given as human symbols even where the study used another organism, and not in the table's order.

Column: fendo-11-585285.nxml--Molecule
Caption: joint regulation of these signal molecules determines whether the cell is cleared by phagocytes (**Table 1**)  Signal molecules related to efferocytosisLPCCX3CL1S1PATP/UTPPtdSerCalrICAM3MFGE8C1qGAS6TSP-1CD47CD31CD24
Genes (10): CD24, CD47, CX3CL1, GAS6, ICAM3, MBTPS1, MFGE8, PCSK7, PECAM1, THBS1
